Paper: PMC12176327
Gene lists read by software from the paper's tables and supplementary files (Rummagene). Names were converted to human gene symbols, whatever the organism studied; row order is not kept.

Column: v1.xml-Table_1-Mediator
Genes (5): RAD52 NOTCH4 RNASET2 FUBP1 PBX3
